Paper: PMC9636254
Source: Rummagene, which extracts columns of genes from supplementary tables. Genes are given as human symbols even where the study used another organism, and not in the table's order.

Column: 41420_2022_Article_1238.nxml--Immune_cell
Caption: in STAD (stomach adenocarcinoma, i.e., GC) using the GEPIA database. As listed in Table **1**  Correlation analysis between GPR35 and biomarkers of immune cells in GCB cellCD79ACD8 + T cellCD8BCD4 + T cellM1 macrophageIRF5TLR4M2 macrophageFizz1IL-10NeutrophilITGAMCCR7Dendritic cellHLA-DQB1HLA-DRAHLA-DPA1CD1CNRP1ITGAX
Genes (13): CCR7, CD1C, CD79A, CD8B, HLA-DPA1, HLA-DQB1, HLA-DRA, IL10, IRF5, ITGAM, ITGAX, NRP1, TLR4

Column: 41420_2022_1238_MOESM1_ESM.docx-0-Gene-CP
Caption: Totally, we identified 853 ERR events in the stomach (Supplementary Table **S1**)  Supplementary materials
Genes (485): ABCB8, ABCF1, ABHD12, ACBD4, ACOT2, ACOT4, ACSM1, ACSM3, ACTR1B, ACYP2, ADSS1, AFG2B, AGAP4, AGAP5, AGER, AGRN, ALDH9A1, ALG11, ALPK3, AMIGO1, AMT, ANKLE2, ANKRD36B, AP3S2, AP4M1, APIP, APOBEC3G, APOM, ARHGEF19, ARIH2, ARL3, ARMC10, ASNSD1, ASTE1, ATAD3C, ATOH7, ATP23, B4GALT7, BAG5, BANF1, BCO2, BIVM, BLTP3A, BTBD19, BTBD6, BTN3A1, BTN3A2, BTNL8, C17orf100, C1QTNF9B, C1orf174, CALML6, CAMTA2, CAPG, CAPN10, CATSPERG, CBR3, CCDC154, CCDC163, CCDC169, CCDC18, CCDC32, CCHCR1, CD151, CDC25A, CDC26, CDIP1, CDK10, CDK11B, CDK3, CEP85, CFAP44, CFDP1, CHCHD2, CIMIP2A, CLCNKA, CLCNKB, CLDN15, CNTNAP1, COA8, COL28A1, COQ6, COX14, CPNE1, CPNE7, CRAT, CRIPT, CTBS, CTSW, CYP2D6, CYP2D7, DBF4B, DCAKD, DDX42, DDX55, DEMA1, DEPTOR, DGCR2, DGKQ, DHX58, DIS3L, DNAJC18, DNLZ, DNTTIP1, DOC2A, DPH7, DR1, DRC10, DRC8, EDEM2, EEF1AKMT3, EFTUD2, EML3, ENTPD6, ERAP1, ERCC3, ERMARD, ERV3-1, EXOC2, EXOC3, FAAP24, FADS1, FADS2, FAM149B1, FAM153A, FAM228A, FAM228B, FAM3A, FAM50A, FANCA, FARSA, FASTK, FASTKD4, FBXL13, FHIP2B, FIS1, FLACC1, FNTB, FTSJ3, FUT2, GAREM2, GCC2, GGA2, GIGYF1, GMPPB, GNB3, GOLGA6L9, GPNMB, GRB7, GSDMB, GSPT1, GSTA1, GSTA2, GSTM3, GSTM5, GSTT2B, HAAO, HAUS4, HEXD, HFE, HIBCH, HLA-A, HLA-C, HLA-DOB, HLA-DQA1, HLA-DQB1, HLA-DQB2, HLA-DRB1, HLA-DRB5, HLA-F, HMBS, HMGN4, HRAS, HRNR, HSD17B1, HSD17B14, IBA57, IDUA, IFI27L2, IFRD2, IFT122, IGHMBP2, IHO1, IL11RA, IL17RA, IL18, IL18R1, IL34, INO80E, INPP1, IQGAP1, IVD, KIAA0753, KNSTRN, LIAS, LIG3, LIPT1, LMF1, LRRC17, LRRC23, LRRC46, LSMEM1, LTB4R, LY6K, LYG1, LYNX1, LYRM9, MAPK3, MASTL, MED21, METTL27, MFAP2, MICA, MICB, MIF, MMP24OS, MPI, MROH6, MRPL19, MRPL34, MRPL35, MRPS7, MTHFSD, MUC20, MXD3, MYH7B, NAPEPLD, NAPRT, NARF, NBPF3, NDE1, NDUFA3, NDUFB11, NDUFB2, NDUFC2, NDUFV3, NEK3, NELFB, NMB, NME1, NME2, NMRAL1, NMT1, NOMO3, NPIPB2, NQO2, NSUN2, NUDT13, NUDT18, NUDT19, NUP133, NUP85, NUTM2A, OCEL1, ORMDL1, P4HTM, PAOX, PBLD, PCDHB11, PCDHB16, PCGF2, PCMT1, PCNT, PDF, PDHX, PDZD8, PES1, PGPEP1L, PHF10, PI4KA, PIGP, PKDREJ, PLA2G6, PLXNA3, PMS1, PMS2, PNPLA7, POLR1A, POLR1B, POLR1H, POM121C, POMZP3, POU5F1, PPDPF, PPID, PPP1CB, PPP1R13L, PPP1R14A, PPP1R14B, PPP1R21, PRAM1, PRDX5, PRH1, PRIMPOL, PRKD2, PROB1, PROC, PRPF4, PRPSAP2, PRR4, PRSS12, PSCA, PSORS1C1, PSORS1C2, PTGR2, PTPN21, QRICH1, RAB29, RBL2, RBM23, RCC1L, REELD1, REEP5, RGS11, RHCE, RIBC2, RIC8A, RIPK3, RMDN1, RNASEH2B, RNASEH2C, RNF166, RNF39, RNFT1, RPA2, RPAP1, RPL10, RPL12, RPL7L1, RPL8, RPP25, RPS23, RPS26, RPS6KB2, RPS8, RPSA, RRAS2, RSPH1, RUFY2, S100A10, SAAL1, SAT2, SCNN1D, SCRN2, SELENOO, SERGEF, SERPIND1, SETD2, SETD4, SF3B3, SFT2D1, SFTPD, SGTA, SH3BGRL3, SHMT1, SIDT1, SIRT3, SIVA1, SKA2, SLC20A1, SLC23A1, SLC25A27, SLC28A2, SLC35A1, SLC35E4, SLC35F5, SLC41A1, SLC7A9, SLC9A8, SMC5, SMIM24, SMPDL3B, SMTNL1, SMUG1, SNAPC4, SNRPC, SNX32, SPATA1, SPATC1L, SPDYE5, SPOUT1, SPRN, SPSB2, SRA1, SRP19, STIM2, STMP1, STPG3, STRN4, STX2, SUDS3, SULT1A2, SULT1C2, SULT1C3, SUMF2, SUOX, SURF1, SURF6, TAF1C, TAPBPL, TAS2R4, TAS2R5, TATDN3, TBKBP1, TCTN2, TDRD6, TEX261, TFR2, TGOLN2, THBS3, THEM4, THEM6, THUMPD3, TIPIN, TMC4, TMED5, TMED9, TMEM220, TNS2, TOMM7, TOP1MT, TPSG1, TRAPPC4, TREH, TRIM37, TRMT61B, TRMU, TSSK6, TTC19, TTC38, TUBG2, TUFM, TULP2, TVP23B, TYW1, UBE2D3, UBE2I, UBXN6, ULK3, UPK3B, UVSSA, VAMP1, VPS11, VPS9D1, VXN, WDR27, WDR6, WFDC10B, WWP1, XCL1, XRCC3, XRRA1, YBEY, YJEFN3, YPEL4, ZC3H3, ZFP57, ZNF117, ZNF184, ZNF273, ZNF302, ZNF322, ZNF337, ZNF33B, ZNF34, ZNF396, ZNF417, ZNF500, ZNF548, ZNF584, ZNF586, ZNF589, ZNF641, ZNF670, ZNF7, ZNF708, ZNF738, ZNF740, ZNF786, ZNF79, ZNF814, ZNF846, ZSCAN23, ZSCAN26, ZSCAN31

Column: 41420_2022_1238_MOESM1_ESM.docx-0-Gene-AP
Caption: Totally, we identified 853 ERR events in the stomach (Supplementary Table **S1**)  Supplementary materials
Genes (490): A4GALT, ABCC6, ABHD12, ACBD4, ACBD5, ACOT1, ACOT2, ACSM1, ACSM3, ACTR1B, ACYP2, ADCK2, ADCY4, ADGRF3, ADHFE1, ADORA2B, AFG2B, AGAP3, AKT1, AKTIP, ALG11, ALPK3, AMT, ANKLE1, ANKRD13D, ANKRD26, ANKRD36B, ANKRD53, ANKRD65, AP3S2, APIP, APOBEC3D, ARMC1, ARMC10, ATP23, ATP6V0A2, B4GALT7, BAHD1, BAIAP2L2, BANF1, BCAT2, BCO2, BET1L, BIVM, BLTP3A, BORCS7, BRF1, BTN3A1, BTN3A2, BTNL3, BTNL9, C12orf57, C17orf100, C1orf159, C6orf163, CALML6, CALR, CAMTA2, CAPG, CAPN9, CASP8, CATSPERG, CBS, CCDC154, CCDC18, CCHCR1, CCT6B, CCZ1, CDC26, CDIP1, CDK10, CENPU, CEP250, CEP85, CFAP44, CFAP70, CFAP91, CFDP1, CHCHD2, CIMIP2A, CISD3, CKMT2, CLCN7, CLCNKA, CLCNKB, CLDN15, CNTNAP1, COA8, COG4, COL28A1, COPB1, COQ6, COX14, CPLANE2, CPNE1, CPSF1, CRAT, CROCC, CRTC3, CRYZ, CTBS, CTSW, CX3CR1, CYP2D6, CYP2D7, DBF4B, DBNL, DCAKD, DCTN5, DDT, DDX42, DDX55, DEMA1, DFFB, DHRS1, DIS3L, DNA2, DNAJC18, DNAJC9, DNLZ, DNTTIP1, DPF2, DPH7, DR1, DSCC1, DYNLT4, EDEM2, EEF1AKMT3, EEF1G, EFTUD2, EIF4B, ENTPD5, ENTPD6, ERAP1, ERCC1, ERMARD, EVPL, EXOC2, EXOC3, FADS1, FADS2, FAM149B1, FAM228A, FAM228B, FAM3A, FAM50A, FASTK, FASTKD4, FBXL13, FHIP2B, FIS1, FKRP, FLG, FNDC11, FTSJ3, FUT2, FXR2, GARIN1A, GCC2, GDF5, GIGYF1, GOLGA3, GOLGA6L10, GPNMB, GPR35, GSDMA, GSDMB, GSPT1, GSTA1, GSTA2, GSTM3, GSTM5, GSTT2, GTF2A1L, HAUS4, HDAC10, HEXD, HIBCH, HLA-B, HLA-C, HLA-DOB, HLA-DQA2, HLA-DQB1, HLA-DQB2, HMBS, HMGN4, HSD17B1, HSD17B14, HSD17B8, HSF2, HYAL3, IBA57, IFI27L1, IFRD1, IFT122, IFT38, IGHMBP2, IHO1, IL17RA, IL18, IL18R1, IL34, IMMT, INPP1, IVD, JRK, KIAA0753, KNSTRN, LEKR1, LINS1, LIPT1, LRP11, LRRC17, LRRC23, LRRC46, LRRC75A, LY6D, LY6G5B, LYG1, LYNX1, MAPK12, MARCHF2, MBTPS1, MDC1, MED21, METTL27, MGRN1, MICA, MICB, MIPEP, MPI, MROH6, MRPL19, MRPL20, MRPL28, MRPL34, MRPL35, MRPS7, MTHFSD, MUC20, MUTYH, MYCBPAP, MYH7B, NACAD, NAGLU, NANP, NAPEPLD, NAPRT, NARF, NBEAL2, NBPF3, NDE1, NDUFA3, NDUFC2, NEK11, NEK3, NELFB, NIPAL4, NMB, NME1, NME2, NME6, NMRAL1, NMT1, NOS2, NOTCH4, NPIPB2, NPIPB9, NQO2, NUDT18, NUP133, NUP85, NUTM2D, OCEL1, ORMDL1, PBLD, PCDHB11, PCDHB16, PCDHB8, PCNT, PDHX, PDZD8, PES1, PEX6, PGAP3, PI4KA, PKDREJ, PKN3, PLAC9, PLEKHA7, PLOD2, PLXNA3, PM20D1, PMS1, PNPLA1, PNPLA7, PNPO, POFUT4, POLM, POLR1A, POLR1H, POMZP3, POU5F1, PPID, PPP1CB, PPP1R14A, PPP1R14B, PRDX5, PRELID1, PRKD2, PROB1, PRPF4, PRPSAP2, PRR4, PRSS12, PRSS2, PSCA, PSMB5, PSORS1C2, PTGR2, PTPN12, PTPN21, PYGB, QRICH1, RAB15, RAB5C, RAET1G, RAPGEF3, RASIP1, RBL2, RCCD1, REELD1, REEP5, RFT1, RGN, RGPD8, RHPN1, RIC8A, RIPK1, RITA1, RMDN1, RNF114, RNF166, RNF39, RNF5, ROGDI, RPL12, RPL8, RPL9, RPP25, RPS25, RPS26, RPS6KB1, RPS8, RRP7A, RSPH1, S100A10, SAAL1, SCART1, SCRN2, SERGEF, SERPIND1, SETD4, SF3B3, SFT2D1, SGF29, SGSH, SH2B1, SH3BGRL3, SIDT1, SIRAL2, SIRT3, SKA2, SLC13A4, SLC20A1, SLC22A31, SLC25A27, SLC26A1, SLC27A5, SLC2A8, SLC35E4, SLC35F5, SLC41A3, SLC49A3, SLC7A9, SMC5, SMIM10L1, SNAPC4, SNRPC, SNX32, SOAT2, SOHLH2, SPATA1, SPATA2L, SPATA7, SPATC1L, SPDYE5, SPG21, SPRN, SRA1, SRMS, SRP19, STIM2, STPG3, STRN4, STX2, SULT1C2, SUMF2, SUOX, SURF1, SURF6, SYPL2, TAP2, TAPBPL, TAS2R4, TAS2R5, TBKBP1, TCF25, TCTN2, TDRD12, TDRD6, TEKTIP1, TFR2, TGOLN2, THBS3, THEM4, THEM6, TIMM10, TIPIN, TMC4, TMED6, TMED9, TMEM80, TNS2, TOMM7, TONSL, TPRKB, TRAPPC12, TREH, TRIM37, TRIM4, TRMT61B, TSPAN4, TSSK6, TTC3, TTC38, TVP23B, TXNRD2, TYRO3, U2AF1L4, UBA7, UBE2D3, UBXN6, ULK3, UPK3B, UVSSA, VAMP1, VPS11, WDR27, WDR55, WDR6, WFDC10B, WWP1, XCL2, XKR8, XRCC3, XRRA1, YBEY, YJEFN3, YPEL3, ZFP57, ZKSCAN3, ZNF124, ZNF181, ZNF24, ZNF322, ZNF33B, ZNF34, ZNF391, ZNF417, ZNF429, ZNF554, ZNF587, ZNF660, ZNF749, ZNF79, ZNF814, ZNF846, ZSCAN26, ZSCAN31

Column: 41420_2022_1238_MOESM1_ESM.docx-1-Class_A_orphan_GPCRs
Caption: Totally, we identified 853 ERR events in the stomach (Supplementary Table **S1**)  Supplementary materials
Genes (73): ACKR5, CMKLR1, CMKLR2, FFAR4, GPR101, GPR12, GPR132, GPR135, GPR139, GPR141, GPR142, GPR146, GPR148, GPR149, GPR15, GPR150, GPR151, GPR152, GPR153, GPR160, GPR161, GPR162, GPR171, GPR173, GPR176, GPR183, GPR19, GPR20, GPR21, GPR22, GPR25, GPR26, GPR27, GPR3, GPR31, GPR32, GPR33, GPR34, GPR35, GPR37, GPR37L1, GPR39, GPR4, GPR42, GPR45, GPR52, GPR55, GPR61, GPR62, GPR63, GPR68, GPR75, GPR78, GPR82, GPR83, GPR84, GPR85, GPR87, GPR88, LGR4, LGR5, LGR6, MAS1, MAS1L, MRGPRD, MRGPRE, MRGPRF, MRGPRG, MRGPRX1, MRGPRX2, MRGPRX3, MRGPRX4, PTGDR2
